Paper: PMC10523761
Gene lists read by software from the paper's tables and supplementary files (Rummagene). Names were converted to human gene symbols, whatever the organism studied; row order is not kept.

Column: 12864_2023_9562_MOESM8_ESM.xlsx-Sheet_1-Unnamed_11
Caption: differentially expressed and/or displaying altered splicing in at least one knockdown condition (Supplementary Data **8**)  Additional file 8. Supplementary Dataset file 8
Genes (15): STMN1, JUND, RAB8A, CDK5, GSK3B, ACVR2B, JAK3, OPCML, MAP1B, ARHGEF2, ANK3, FOS, TARDBP, KIF1B, NRXN2

Column: 12864_2023_9562_MOESM5_ESM.xlsx-gene_annotation_per_change-Unnamed_4
Caption: of adult fly brain tissue was retrieved from FlyAtlas2 database in November 2020 (www.flyatlas2.org; [**5**)  Additional file 5. Supplementary Dataset file 5
Genes (264): EPHA4, CTF1, KHDRBS1, GEMIN2, CD36, HTT, HNRNPA1, GATA6, SOCS2, SYT1, TBCE, KIDINS220, WRAP53, ERBB4, TRA2B, CDK2AP1, DNM1, NOS1, OXA1L, GRIA3, RNPC3, RBM7, FMO1, OTOG, CTNND2, PSD3, CAT, SRF, ALG1, LDLR, STMN1, OPCML, KHSRP, BRD2, DCPS, PPP1R11, ATP7A, NRG1, HOXA5, ACTB, HEXA, CNTF, NR1D1, MAP1B, PPARG, LSM2, MYH7, ARID4B, TIAM1, TNF, HSPA4, ARHGEF7, KIFAP3, CTRL, ALPP, KCNK9, TBCD, MT2A, GORASP1, CHMP2B, SS18L1, JUND, CORO1C, FOS, ANG, KIT, GTF2H1, INPP4B, MASP1, GTF2H4, CCDC8, CARM1, ACHE, ACVR2B, SLC23A2, TDRKH, TLE3, LMNA, ABCB6, CDK5, SARM1, ZFYVE26, CTSD, EEF1D, VAPB, TIA1, ADRB2, NCALD, EXOSC3, RPL3, NRXN2, TTN, BMS1, NCOR2, SLC9A9, FBXO32, ARHGEF2, VDAC2, NIF3L1, PTS, RAB8A, LBR, SLC25A21, SLC2A4RG, RPL9, GRIN2A, AIMP2, CRK, MNAT1, SIX2, VRK1, HDAC1, HSPB1, TK2, TRAK2, BMP4, SPG11, POLDIP2, STRAP, DYNC1H1, BSG, GCG, PRMT5, SMNDC1, AHSA1, CLOCK, IGFALS, SHC1, ERCC3, CNTNAP1, UNC13A, IGF2, LAMC2, CALR, SQSTM1, PTEN, PGK1, MUC1, LAT, ATP6V1B2, POP7, GDI1, HSF1, SOD1, KLF15, DCTN4, SLCO2A1, CAMTA1, GTF2H3, PTGS2, PRDX2, CASP8, TRIP4, DCTN1, COPA, TMSB4X, SRSF1, ELAVL4, CELF2, GRAP2, ERCC2, TP53, PON1, TBK1, ZPR1, SCO2, OSBP, SCAF11, HTRA2, RXRA, CYP4V2, CD2AP, DPP4, UCHL1, LGALS3, ABCG1, WNK1, SLC25A12, DES, SLC25A46, DNAJB2, RELA, CHML, FOXO1, PLS3, SGSM3, CNTN1, BCL2, FKBP8, CLU, KDSR, INA, DBX1, ANK3, FST, KLF4, WDR77, RYR1, NUCLEOLIN, BECN1, TXN, CLVS1, ZAP70, CTNNB1, MAP3K10, CD7, GSK3B, TARDBP, CHP1, GABRA1, PSMD4, BEST1, DROSHA, IDE, UBA1, ADGRD1, CANX, SLC7A10, ETFA, FUT1, ASCC1, PLEKHG5, DMD, MBP, DDX20, ZEB2, VPS54, STRADB, JAK3, EIF3K, WNT7A, GAPDH, SOS1, CREBBP, CD68, TMEM41B, GART, HSP90AA1, SETX, SNAI1, ACACA, TRH, PLA1A, ALB, FAM20C, NEDD8, KIF5A, IGF1, MAGT1, LEF1, NUP62, KIF1B, SOD2, CHCHD10, ATAD3A, OPTN, POP5, XIAP, CCS, VCP, CSF2, FIG4, DNAJB1, KIF3C
